Paper: PMC10257304
Gene lists read by software from the paper's tables and supplementary files (Rummagene). Names were converted to human gene symbols, whatever the organism studied; row order is not kept.

Column: 12920_2023_1562_MOESM3_ESM.xlsx-Stage2-Class4-5_variants-SYMBOL
Caption: 48 samples, on average more than 99% of reads aligned to the reference genome GRCh**3**  Additional file 3. The full list of 346 variants passing filtering steps
Genes (63): ABCC6, ABCG8, ADA2, ADAMTS13, AGA, ALG1, ALG9, AMACR, ATP7B, BRCA2, CEP104, CFTR, COL4A4, CYP4V2, DBT, DDC, DNAH5, DPRX, DPYD, FANCI, FOXP1, GAA, GLB1, GRHPR, HBB, HSD17B3, IFT74, LAMA2, LRP5, MC2R, MCCC2, MME, MSH2, MSH6, MYBPC3, MYO9A, NGLY1, NR2E3, OTOF, PEX7, PHYH, PISD, PKHD1, PMM2, PMS2, PNP, POLG, PTGIS, PYCR1, RBBP8, SDHA, SELENON, SLC26A8, SLC39A8, SNIP1, STRA6, TGM1, TPP1, TRDN, TRPM1, USH2A, VKORC1, WNT7A

Column: 12920_2023_1562_MOESM3_ESM.xlsx-Stage3_1-Class3__variants-SYMBOL
Caption: 48 samples, on average more than 99% of reads aligned to the reference genome GRCh**3**  Additional file 3. The full list of 346 variants passing filtering steps
Genes (21): CDH23, COL4A3, CYP1B1, DCHS1, DYSF, EPHA2, FARS2, FIG4, GAA, GBE1, IL17RD, MERTK, MYBPC3, NKX2-5, PMS2, RMND1, SCN5A, SMPD1, TMEM67, TMPRSS15, TXNRD2

Column: 12920_2023_1562_MOESM3_ESM.xlsx-Stage3_1-Class3_variants-SYMBOL
Caption: 48 samples, on average more than 99% of reads aligned to the reference genome GRCh**3**  Additional file 3. The full list of 346 variants passing filtering steps
Genes (24): ABCC2, CACNA1D, FAH, FIG4, FKRP, FOXRED1, LDB3, MAG, MYBPC3, MYO15A, NEFH, P3H1, PAH, PDE11A, PKD1, PTCH1, PYGM, RYR3, SLC25A22, SLC26A2, SMARCAL1, SOX10, TAF13, VPS13B

Column: 12920_2023_1562_MOESM3_ESM.xlsx-Stage3_1-ClassUnknown_variants-SYMBOL
Caption: 48 samples, on average more than 99% of reads aligned to the reference genome GRCh**3**  Additional file 3. The full list of 346 variants passing filtering steps
Genes (77): ABCC1, ACACA, ACACB, ACP7, ADAMTS4, ADAT1, AMY2B, ANKH, BEST4, CAMKV, COL1A1, CPQ, DDX11, DHRS1, DNMT3A, DTX2, FANCD2, FARSA, FBXW5, FKBP10, GALNT16, GALNT18, GINS2, GJA10, GMPPA, HAGH, HEYL, HMCN1, IQGAP3, KCNJ12, KCTD10, KLHL38, KRT18, KRT76, KRT81, LBR, LHFPL5, LIAS, LTBP2, MBLAC1, MCM2, MLH1, MYO10, MYO5B, NKX3-2, NOD1, PABPC1, PCDHGA2, PEX6, PLEKHH2, PNPLA7, PRRG2, PRSS53, PTPRZ1, PYGM, RAP1B, RPL4, SAMD4A, SCN9A, SCUBE3, SERPINB7, SLC25A10, SLC25A5, SLC28A3, SLC34A2, SOWAHD, SPON2, SSRP1, TAS1R3, THBS3, TTPA, TWSG1, UPF1, VPS13C, VPS16, WFDC2, ZFP64

Column: 12920_2023_1562_MOESM3_ESM.xlsx-Stage3_2_1-ClassUnknow_FS_var-SYMBOL
Caption: 48 samples, on average more than 99% of reads aligned to the reference genome GRCh**3**  Additional file 3. The full list of 346 variants passing filtering steps
Genes (41): ARMH4, ATXN3, B3GNT3, BRD3, CANX, CAPS, CD36, CD68, CHCHD10, DIP2C, GOT1L1, HJURP, KLKB1, KRT10, LENG1, LILRA6, LRFN3, LRP8, LYSMD4, MAML3, MMP10, NHSL3, NUDT18, PANX2, PCDHA2, PRB4, PRRG2, PRSS3, RAD9A, RAP1B, RD3L, SALL1, SLC27A3, SMAP1, SYNM, THAP5, TXNDC2, WDR53, ZBTB7C, ZNF248, ZNF587B

Column: 12920_2023_1562_MOESM3_ESM.xlsx-Stage3_2_2-ClassUnknown_Splice-SYMBOL
Caption: 48 samples, on average more than 99% of reads aligned to the reference genome GRCh**3**  Additional file 3. The full list of 346 variants passing filtering steps
Genes (84): ABCA2, ADAMTS13, ADAMTSL3, ADD2, AFP, AGAP6, AGO4, AGT, ALDH1L1, ALG12, ALKBH7, ATAD2, C3, C8orf34, CBX3, CCDC124, CHD1L, COL16A1, COL9A1, CRISPLD2, CRYZ, CXADR, DCAF17, DDX4, DDX52, DNMT3A, DSC1, EIF5B, ERCC2, ETV3L, FAM151A, FAM9C, FIG4, FOXP2, GAA, GOLGA8O, GUCY2C, IFT140, IMP4, KIF20B, LCN6, LILRB1, LTBP4, MCM8, MED12L, MED22, MOGAT1, MYO5C, NEU3, NINL, NLRP4, NLRP5, NRAP, NTNG1, ODAD2, P3H3, PAAF1, PABPC1, PANK4, PGAP6, PKHD1L1, PLCH2, PNKP, PPHLN1, PRAMEF12, PRB2, RENBP, RND3, RTTN, SCCPDH, SLC36A4, SPATA4, SPDYE1, TDG, TEKT4, TMEM144, TRIM55, TTLL9, TYK2, TYRO3, UMODL1, UTRN, WDHD1, ZDHHC4

Column: 12920_2023_1562_MOESM5_ESM.pdf-0-Gene
Caption: the 38 genes with their respective roles in cancer are given in Supplementary Table S**1**  Additional file 5: Table S1. List of 38 genes and their roles in Cancer. Table S2. The list of detected CNVs. Table S3. Number of variants passing different combinations of filters based on rank-scores of 7 in silico tools
Genes (38): BRCA2, BRD3, CACNA1D, CD36, CFTR, COL1A1, DDX4, DNMT3A, EPHA2, ERCC2, FANCD2, FOXP1, GUCY2C, IL17RD, LRP5, MERTK, MLH1, MME, MSH2, MSH6, NOD1, PABPC1, PANX2, PKD1, PMS2, POLG, PTCH1, RBBP8, RND3, SDHA, SLC34A2, SOX10, SYNM, TYK2, TYRO3, UPF1, WNT7A, ZBTB7C

Column: 12920_2023_Article_1562.nxml--Gene
Genes (7): BRCA2, MLH1, MSH2, MSH6, PMS2, PTCH1, SDHA
